Paper: PMC9284245
Source: Rummagene, which extracts columns of genes from supplementary tables. Genes are given as human symbols even where the study used another organism, and not in the table's order.

Column: IJB-20-e3092.nxml--Genes
Caption: in protein processing pathway of the common hub genes. HSPA4, PABPC1, HSP90B1, PPP1CC, USP9X, EIF2S**3**  The top 15 common hub genes of PPI network of the turquoise module in PDAC tumor and non-tumor tissues gene expression dataHSPA4PABPC1HSP90B1PPP1CCUSP9XEIF2S3MSNRAB10BMPR2P4HBUBCB2MSLC25A5MMP7SPTBN1RALBDNAJB1CENPEPDIA6
Genes (19): B2M, BMPR2, CENPE, DNAJB1, EIF2S3, HSP90B1, HSPA4, MMP7, MSN, P4HB, PABPC1, PDIA6, PPP1CC, RAB10, RALB, SLC25A5, SPTBN1, UBC, USP9X
